Paper: PMC5215107
Source: Rummagene, which extracts columns of genes from supplementary tables. Genes are given as human symbols even where the study used another organism, and not in the table's order.

Column: v1.xml-Table_2-Gene
Genes (6): FBN1, KMT2D, SKI, TBX5, TGFB3, ZIC3

Column: v1.xml-Table_3-Gene
Genes (10): CITED2, ELN, ETS1, IRX4, MESP1, MYOCD, NFATC1, NOTCH1, TBX1, TBX20

Column: v1.xml-Table_4-Gene
Genes (11): BMP4, GATA4, GATA6, GDF1, JAG1, NKX2-5, TBX1, TBX20, TBX5, TGFB2, ZIC3
